Paper: PMC11191626
Gene lists read by software from the paper's tables and supplementary files (Rummagene). Names were converted to human gene symbols, whatever the organism studied; row order is not kept.

Column: sj-xlsx-1-bmi-10.1177_11772719241257739.xlsx-Table_S2-Unnamed_2
Genes (212): A1BG, A2M, ACTA1, ACTB, ACTBL2, ACTG1, ACTN1, ADIPOQ, AFM, AGT, AHCYL2, AHSG, ALB, AMBP, APCS, APOA1, APOA2, APOA4, APOB, APOC1, APOC2, APOC3, APOC4, APOD, APOE, APOF, APOH, APOL1, APOM, ATRN, AZGP1, BCHE, BPIFA1, BTD, C1QA, C1QB, C1QC, C1R, C1RL, C1S, C2, C3, C4A, C4BPA, C4BPB, C5, C6, C7, C8A, C8B, C8G, C9, CA1, CA2, CALML5, CD5L, CETP, CFB, CFH, CFHR1, CFHR2, CFHR3, CFHR4, CFI, CFL1, CLEC3B, CLU, CMYA5, CNDP1, CP, CPB2, CPN1, CPN2, CRP, ECM1, F10, F12, F13A1, F13B, F2, F5, F9, FBLN1, FCGBP, FCN2, FCN3, FERMT3, FETUB, FGA, FGB, FGG, FLNA, FLNC, FN1, GC, GP1BB, GPLD1, GPX3, GSN, HABP2, HBB, HBD, HBE1, HBG2, HP, HPR, HPX, HRG, HSPB1, IDH3A, IGFALS, IGL, IGLL1, ITGA2B, ITIH1, ITIH2, ITIH3, ITIH4, JCHAIN, KIF21B, KLKB1, KNG1, KRT1, KRT10, KRT13, KRT14, KRT16, KRT17, KRT2, KRT5, KRT6A, KRT7, KRT73, KRT75, KRT8, KRT9, LBP, LCN1, LGALS3BP, LOC102723407, LOC102724971, LPA, LRG1, LTF, LUM, LYZ, MBL2, MYH9, MYL6, ORM1, ORM2, PARVB, PF4, PFN1, PGLYRP2, PIGR, PIP, PLEK, PLG, PLGLB2, PNPLA8, PON1, PPBP, PPIA, PPP1R9A, PRDX2, PRG4, PROC, PROS1, PRSS2, PRSS3, PZP, RAP1B, RBP4, S100A8, S100A9, SAA1, SAA2, SAA4, SCGB1D2, SELENOP, SERPINA1, SERPINA10, SERPINA3, SERPINA4, SERPINA5, SERPINA6, SERPINA7, SERPINC1, SERPIND1, SERPINF1, SERPINF2, SERPING1, SHBG, SOD3, STK11IP, TAGLN2, TF, THBS1, TLN1, TMSB4X, TPM4, TTR, TUBA1B, TUBA4A, TUBB1, TUBB8, VCL, VTN, VWF, YWHAZ, ZG16B
